Paper: PMC3892026
Source: Rummagene, which extracts columns of genes from supplementary tables. Genes are given as human symbols even where the study used another organism, and not in the table's order.

Column: 1756-0381-6-24-S2.xlsx-Additional_Table_1-Protein
Caption: functional impacts of nsSNPs. Due to the limited availability of experimentally-determined human protein structures [**2**]  Additional file 2: Table S1List of protein structures used in supervised structural analysis. Table S2. List of protein structures used in automated structural analysis. Table S3. List of all private variants in the 12 genomes. Table S4. List of all Categories 2A/2B variants affecting the same gene in more than one individual. Table S5. List of all Category 2B variants. Table S6. List of all Category 3B variants. Table S7. List of all Category 4 Variants. Table S8. Summary of automated structural analysis. Table S9. List of X-linked recessive mutations  Click here for file
Genes (6): MYH6, MTMR2, THBS1, APOE, AMY2A, CHIA

Column: 1756-0381-6-24-S2.xlsx-Additional_Table_2-Protein
Genes (13): MICA, HGFAC, SELL, CSF1R, SUN2, CCL8, ARSB, MGA, HLA-DRB5, SNX7, C1S, ADA, PYGL

Column: 1756-0381-6-24-S2.xlsx-Additional_Table_4-Gene
Genes (10): CUBN, FRAS1, ADA, MICA, FRMD7, LAMB3, TUBGCP6, SP110, MUC5B, MYH6

Column: 1756-0381-6-24-S2.xlsx-Additional_Table_5-Gene
Genes (14): RP9, PRSS12, SPTLC1, APOE, IDH1, LAMA2, TBX22, SYNE1, ELN, TRMU, DNAH11, NLRP12, GNAT2, MYH6

Column: 1756-0381-6-24-S2.xlsx-Additional_Table_6-Gene
Genes (19): SYTL5, ANKRD30A, LAMA2, DNAH11, ZNF385D, SRBD1, RSPH14, GGTLC1, SYNE1, NVL, FRMD4A, APOE, HERC1, MRC1, DNAH1, LPA, MYH6, HLA-DRB5, PCDH9

Column: 1756-0381-6-24-S2.xlsx-Additional_Table_7-Gene
Genes (56): SPESP1, UNC80, OR2D3, HDX, KRT23, KRTAP2-3, SCYL2, KBTBD8, CSNK1G2, FER1L6, PHLPP2, OR1N2, EPPK1, SNTG2, AMY2A, STAMBPL1, ZNF737, HABP2, TEP1, TBCD, CHIA, DNASE1L3, ALDH3B2, NXNL1, PSG1, SLC26A6, NRAP, ITGA10, NPS, IFIT1B, BTBD17, QSOX1, ZNF534, OR51A2, CTC1, THBS1, NBPF3, FOXD4L1, RSPH10B, ENGASE, ENPP5, OTOR, KRTAP2-2, ABCC11, UMODL1, OR52D1, PCSK4, CCDC142, DDX27, OR10H5, PMFBP1, TKTL2, SDCBP2, LRRN4, USP17L2, KRT40

Column: 1756-0381-6-24-S2.xlsx-Additional_Table_9-Gene
Genes (15): TBX22, SYTL5, OPN1LW, F9, ZNF674, TIMP1, OCRL, CHM, OPHN1, SERPINA7, C1GALT1C1, BMP15, RTL4, ARSL, FRMD7
